Paper: PMC10522581
Source: Rummagene, which extracts columns of genes from supplementary tables. Genes are given as human symbols even where the study used another organism, and not in the table's order.

Column: 41408_2023_920_MOESM2_ESM.docx-0-Supplemental_table_1_Mass_cytometry_panels_and_their_respective_antibody_targets_2
Caption: The antibody panels included 37 lymphoid- and myeloid-based markers each (Supplementary Table **1**)  Supplementary Material
Genes (25): CLEC4C, FUT4, PTPRC, NCAM1, ANPEP, THBD, CD47, IL3RA, CD36, FCGR1A, CX3CR1, CD19, MRC1, CCR2, CD7, CD40, CD14, CEACAM8, CD163, THY1, CD86, CD33, CCR5, CD4, CD38
